Paper: PMC1934416
Gene lists read by software from the paper's tables and supplementary files (Rummagene). Names were converted to human gene symbols, whatever the organism studied; row order is not kept.

Column: v1.xml-Table_4-Age_1
Genes (6): RPS23, RPS21, RPS25, RPS20, RPS26, RPS24

Column: v1.xml-Table_4-Age_2
Genes (5): HTR1E, RPS27, FAU, RPS28, RPS29
